Source: Rummagene, which extracts columns of genes from supplementary tables. Genes are given as human symbols even where the study used another organism, and not in the table's order.

Genes (10): C12orf57, C2, C3, C4A, C5, C6, C7, C9, PLAC8, SUPT20H
Column: main.nxml--ID
Caption: by plotting the normalized peak area versus serial number of collected fraction (Figure 5B). **Table 2**  Retention behavior of the 34 compounds on the CMC systemC1C2C3C4C5C6C7C8C9C10C11C12C13C14C15C16C17

Paper: PMC5760790
